Source: Rummagene, which extracts columns of genes from supplementary tables. Genes are given as human symbols even where the study used another organism, and not in the table's order.

Genes (6): TNIK ZAP70 SYK TYK2 ULK2 WNK1
Column: jm3c01319_si_001.pdf-5-STK17B_DRAK2

Paper: PMC11151210
